Paper: PMC4779089
Source: Rummagene, which extracts columns of genes from supplementary tables. Genes are given as human symbols even where the study used another organism, and not in the table's order.

Column: 40064_2016_1840_MOESM1_ESM.docx-0-Primer_Name
Genes (5): NMBR PLEKHM1 FOXG1 BDKRB2 DEFB1
